Paper: PMC12241611
Source: Rummagene, which extracts columns of genes from supplementary tables. Genes are given as human symbols even where the study used another organism, and not in the table's order.

Column: 41598_2025_Article_6379.nxml-Table_1-Gene
Genes (5): ITGB2, TNF, ELANE, ITGAM, MPO
